Gene lists read by software from the paper's tables and supplementary files (Rummagene). Names were converted to human gene symbols, whatever the organism studied; row order is not kept.

Genes (19): BHLHE40 CSGALNACT2 FRMD4B PRKAR1A ATF3 HES1 MAD2L1 HDGFL3 ADD3 SKIC3 STK39 MMRN1 PAIP1 DDIT3 PRNP LIMS1 DUSP6 ZNF217 ADAM9
Column: 1752-0509-8-80.nxml--GENE_SYMBOL
Caption: identified, due to the different features and underlying statistical assumptions of each technique. Table **1**  Top 20 differentially expressed (DE) genes (consensus over three methods); Numbers denote the fold-change (FC) between the TGRL + LpL condition and the control (media-only)ATF3BHLHE40PRNPCSGALNACT2ADD3MAD2L1ADAM9ZNF217DDIT3STK39LIMS1MMRN1PAIP1HDGFRP3HES1FRMD4BDUSP6PRKAR1ATTC37

Genes (18): UGDH DDIT3 PPARD ATF4 AKAP5 HDAC9 HMGB2 NRIP1 GADD45A CXCL8 MDM2 CTNNB1 KLF4 SP3 ATF3 CXCL3 PRNP GAPDH
Column: 1752-0509-8-80-S1.docx-0-Gene
Caption: expression profiles in connected nodes and the value of the edge (see Additional file **1**)  Additional file 1Supporting material. Table S1. Primer Sequences  Click here for file

Paper: PMC4112729
